Paper: PMC9986671 (part 28 of 57)
Source: Rummagene, which extracts columns of genes from supplementary tables. Genes are given as human symbols even where the study used another organism, and not in the table's order.

Column: 41598_2023_30892_MOESM3_ESM.xlsx-GSE44770-Unnamed_149
Caption: infection (Fig. 1a and Supplementary 1). Pathway Analysis of upregulated genes showed AGE-RAGE and p5**3**  Supplementary Information 3
Genes (26): ABHD1 ALG5 BTBD3 CAPZB CDC42 EIF4B ETFA FTL G3BP2 ICAM5 KCNJ3 KCNJ6 KIAA0232 LRRC8B MFNG NPTXR NRDC PEF1 PPP1R15B SALL4 SMYD3 SMYD5 TXNL4A VPS37B ZFP36 ZNF410

Column: 41598_2023_30892_MOESM3_ESM.xlsx-GSE44770-Unnamed_150
Caption: infection (Fig. 1a and Supplementary 1). Pathway Analysis of upregulated genes showed AGE-RAGE and p5**3**  Supplementary Information 3
Genes (26): BCAR3 FUNDC1 GRIA4 GTF3C6 IKZF1 INSIG2 LAMP2 LY6H MATCAP2 MAX MFSD11 MYO10 MYO1D NENF NPR3 PEF1 PLTP PLXNA2 QTRT1 S100A6 SESN2 SH2B3 SH2D5 SLC12A4 SRR TBX1

Column: 41598_2023_30892_MOESM3_ESM.xlsx-GSE44770-Unnamed_151
Caption: infection (Fig. 1a and Supplementary 1). Pathway Analysis of upregulated genes showed AGE-RAGE and p5**3**  Supplementary Information 3
Genes (25): ABHD2 ACP6 ADGRV1 ADRB1 ARHGDIB ARL1 CCDC91 CYB5B DBF4 GOT2 GPKOW IL6ST IREB2 KCNJ4 KPNB1 MAP3K4 MCFD2 OSBP SLC25A39 SMYD2 TBX3 TRIB1 TSPAN12 UHRF1 ZNF207

Column: 41598_2023_30892_MOESM3_ESM.xlsx-GSE44770-Unnamed_152
Caption: infection (Fig. 1a and Supplementary 1). Pathway Analysis of upregulated genes showed AGE-RAGE and p5**3**  Supplementary Information 3
Genes (26): ABHD5 ANPEP ATP10D BMP2K CAMSAP1 CCDC85B FAM81A FOXN2 ISG20L2 KCTD18 KPNA2 KPNB1 LRRK1 MMAB MYO1E NOTCH4 NTRK2 OSBP2 PC PIK3C2B PPP1R14C SH3GLB2 SRGAP3 STK16 SUMO3 ZBTB10

Column: 41598_2023_30892_MOESM3_ESM.xlsx-GSE44770-Unnamed_153
Caption: infection (Fig. 1a and Supplementary 1). Pathway Analysis of upregulated genes showed AGE-RAGE and p5**3**  Supplementary Information 3
Genes (24): ACP5 ADRB2 ALAD ATXN1L CNOT9 EIF1B GTF2I ITGB2 KCNJ6 LRRC4C LSM4 LY86 LY96 NFATC2IP NSMAF NTRK3 PCDH7 RNF43 SDCBP SLC25A10 TNFSF10 XTBD1 ZBTB44 ZNF672

Column: 41598_2023_30892_MOESM3_ESM.xlsx-GSE44770-Unnamed_154
Caption: infection (Fig. 1a and Supplementary 1). Pathway Analysis of upregulated genes showed AGE-RAGE and p5**3**  Supplementary Information 3
Genes (25): ADGRF1 APIP ARL8B CDC5L CDKL3 CPNE2 EFNA4 FBXO31 GPR84 HSD17B11 KCNH2 KCNJ8 KHDRBS3 MAGI3 MAP3K7 MBOAT1 MRPL1 NEUROD1 RAB6A ST6GALNAC3 SYT12 TNFRSF10B TRIB2 TRIM36 UPP1

Column: 41598_2023_30892_MOESM3_ESM.xlsx-GSE44770-Unnamed_155
Caption: infection (Fig. 1a and Supplementary 1). Pathway Analysis of upregulated genes showed AGE-RAGE and p5**3**  Supplementary Information 3
Genes (26): ACAD10 AP2M1 CALD1 CDC5L FOXO3 FTL GAPDH IARS1 LTBP1 MAP2K4 NECTIN3 NTRK3 OPA1 PIK3CD QKI RPL23A SIRAL2 SLC38A2 SOCS3 SPATA2 TLE3 TRIM11 TRIM37 TRIM47 TRIM62 ZNRF2

Column: 41598_2023_30892_MOESM3_ESM.xlsx-GSE44770-Unnamed_156
Caption: infection (Fig. 1a and Supplementary 1). Pathway Analysis of upregulated genes showed AGE-RAGE and p5**3**  Supplementary Information 3
Genes (25): ABL1 BNIP3L CORO1B DLX2 EPHB4 FOXP4 HSP90AA1 IGF2BP3 KCNK1 KIAA0232 NNAT NRF1 P4HB PBXIP1 PCDH7 PGM2 PIK3CB PORCN PSKH1 SKIL SLC45A3 TBX3 TMEM11 TPO ZNF655

Column: 41598_2023_30892_MOESM3_ESM.xlsx-GSE44770-Unnamed_157
Caption: infection (Fig. 1a and Supplementary 1). Pathway Analysis of upregulated genes showed AGE-RAGE and p5**3**  Supplementary Information 3
Genes (26): BCL2L11 BMF CNOT8 CPB1 CSNK1G3 DHODH DST E2F3 EIF4H EMILIN1 FBXO11 LRP8 PCDH8 PIAS4 PLXNA4 PTPN4 SLC25A36 SLC25A38 SP4 SQOR TBC1D22B TNFRSF11A UBE2E3 ZBTB1 ZFP57 ZMAT3

Column: 41598_2023_30892_MOESM3_ESM.xlsx-GSE44770-Unnamed_158
Caption: infection (Fig. 1a and Supplementary 1). Pathway Analysis of upregulated genes showed AGE-RAGE and p5**3**  Supplementary Information 3
Genes (26): ACTN4 BNIP3L CABLES1 CALD1 CREM DMXL2 HMG20A IGF2BP2 IGF2BP3 KRCC1 LEMD2 LONRF3 MBTD1 MDN1 MED30 MOBP MYO1D OSBPL1A PIK3CG SLC25A33 SUPT16H TNFRSF19 TRIM34 TRIM39 USP3 ZBTB40

Column: 41598_2023_30892_MOESM3_ESM.xlsx-GSE44770-Unnamed_159
Caption: infection (Fig. 1a and Supplementary 1). Pathway Analysis of upregulated genes showed AGE-RAGE and p5**3**  Supplementary Information 3
Genes (26): ABL1 ACAT2 ARNT DENND2B DGAT1 DISP2 ERRFI1 FBXO15 G3BP1 HHEX IVNS1ABP KCNF1 MRPL9 PISD RAD9A RAP1B SLC25A23 SLC25A37 SRM SYNGR2 TM6SF1 TRIM32 UBE2E3 UBQLN4 UST ZNF428

Column: 41598_2023_30892_MOESM3_ESM.xlsx-GSE44770-Unnamed_160
Caption: infection (Fig. 1a and Supplementary 1). Pathway Analysis of upregulated genes showed AGE-RAGE and p5**3**  Supplementary Information 3
Genes (25): ANKRD10 ARID5B DIDO1 EIF3E EIF5B FBXW9 FOXRED2 HNRNPA0 HNRNPA1 IGSF21 KL PGK1 PPA1 SCGB1A1 SOCS3 SP8 SPECC1 SPG21 STAT5A STK38 TBX5 TNFRSF1B TXNDC12 WAPL ZNF319

Column: 41598_2023_30892_MOESM3_ESM.xlsx-GSE44770-Unnamed_161
Caption: infection (Fig. 1a and Supplementary 1). Pathway Analysis of upregulated genes showed AGE-RAGE and p5**3**  Supplementary Information 3
Genes (26): ACO1 ANKRD10 AP4S1 BAIAP2L1 BCL2L11 CNPY3 DBF4 DPM1 DYRK1A EIF4A2 EIF4EBP2 ERC2 HSP90AB1 KCNJ4 KCNK1 MOBP NINJ1 ODF1 OPN4 P4HB RAB35 SLC25A25 STAT5B TBX4 VWF ZNRF2

Column: 41598_2023_30892_MOESM3_ESM.xlsx-GSE44770-Unnamed_162
Caption: infection (Fig. 1a and Supplementary 1). Pathway Analysis of upregulated genes showed AGE-RAGE and p5**3**  Supplementary Information 3
Genes (26): ACBD6 AMDHD2 CDC5L DNMT3A EFR3B EGR1 EIF3F ERRFI1 FSCN1 MCM7 MDGA1 MIPEP MSH6 SH2B1 SLC37A1 SMAD3 STK38 TMBIM1 TMEM132B TRAFD1 TRIB1 TRIM28 U2AF2 YAF2 ZBTB17 ZCRB1

Column: 41598_2023_30892_MOESM3_ESM.xlsx-GSE44770-Unnamed_163
Caption: infection (Fig. 1a and Supplementary 1). Pathway Analysis of upregulated genes showed AGE-RAGE and p5**3**  Supplementary Information 3
Genes (26): ADPGK CCDC12 CNTNAP2 CYB5B EGR2 ERF ERRFI1 FBXO38 FBXW2 GOT1 HTR1A IKZF1 KIAA0232 MYO16 NPTX1 PCCB PEG10 PPP1R12A PRP4K SLC25A33 SRD5A1 STX1A TANC1 TP53INP1 WIPI2 ZNF664

Column: 41598_2023_30892_MOESM3_ESM.xlsx-GSE44770-Unnamed_164
Caption: infection (Fig. 1a and Supplementary 1). Pathway Analysis of upregulated genes showed AGE-RAGE and p5**3**  Supplementary Information 3
Genes (26): ANKRD40 ASNS CBX4 CHORDC1 CNPY3 EIF4E EPHA2 ESRRG HCRTR2 HPS6 KEAP1 MYCN OSBPL3 PATL1 PPAN PPP1R14B RASGRF1 SAP30 SLC38A2 SMYD3 SNURF TBX6 TXNDC15 VPS13A WDR3 XBP1

Column: 41598_2023_30892_MOESM3_ESM.xlsx-GSE44770-Unnamed_165
Caption: infection (Fig. 1a and Supplementary 1). Pathway Analysis of upregulated genes showed AGE-RAGE and p5**3**  Supplementary Information 3
Genes (25): ACTB ARPC5 BCAT1 COL4A1 EIF4B EPC2 ERH ETFA FBXO34 GCC1 HCRTR1 ICAM2 NPTX2 POLRMT RBPMS RBX1 REEP3 SLC12A4 SLC45A3 SMARCA5 TBX2 TMBIM4 TNFRSF10B TNK2 WDR4

Column: 41598_2023_30892_MOESM3_ESM.xlsx-GSE44770-Unnamed_166
Caption: infection (Fig. 1a and Supplementary 1). Pathway Analysis of upregulated genes showed AGE-RAGE and p5**3**  Supplementary Information 3
Genes (26): ACLY AHDC1 API5 BAIAP2 DBNDD1 FOXN3 HCRTR1 HOOK3 IL6ST LDLRAD3 MCC NDUFA7 NFKB1 NUBP1 NUDT3 PGD PTGFRN SMARCA2 SPIRE2 SQOR TBL1XR1 TNFRSF1A WNK4 ZC3H8 ZNF423 ZNF638

Column: 41598_2023_30892_MOESM3_ESM.xlsx-GSE44770-Unnamed_167
Caption: infection (Fig. 1a and Supplementary 1). Pathway Analysis of upregulated genes showed AGE-RAGE and p5**3**  Supplementary Information 3
Genes (26): APLN BFSP1 ECE2 EIF3I EPHA4 ESR1 FRMD5 ICAM1 ILF2 ITGA9 LGALS1 LRRC4C NR4A2 PECAM1 PIK3CA PLEKHF2 PTPRD SDC1 SEC24A SQSTM1 SUPT4H1 TBX3 TIMELESS TNFSF13B ZBTB10 ZDHHC7

Column: 41598_2023_30892_MOESM3_ESM.xlsx-GSE44770-Unnamed_168
Caption: infection (Fig. 1a and Supplementary 1). Pathway Analysis of upregulated genes showed AGE-RAGE and p5**3**  Supplementary Information 3
Genes (26): AHI1 ALAD ARPC2 CDC25A CTNS DIDO1 DMTF1 FAM8A1 FER FSCN1 FXN HERPUD2 HPS4 ICAM5 ITGA8 LRFN2 PDCD4 PIK3R1 PRELID3B RASSF3 RCBTB2 SFRP1 SLC25A13 SPR SYT12 TBX2

Column: 41598_2023_30892_MOESM3_ESM.xlsx-GSE44770-Unnamed_169
Caption: infection (Fig. 1a and Supplementary 1). Pathway Analysis of upregulated genes showed AGE-RAGE and p5**3**  Supplementary Information 3
Genes (26): AP4M1 ARPC3 BCAT2 BCDIN3D BTK CALCOCO2 CAPZB CDK6 CUL7 DAB1 DHRS13 FAM53C GDNF IKZF1 IL6ST LCP1 MAPKAPK5 MCOLN1 PTTG1IP SAP30 SLC25A39 SRD5A1 STUB1 SYT10 UHRF1 UXT

Column: 41598_2023_30892_MOESM3_ESM.xlsx-GSE44770-Unnamed_170
Caption: infection (Fig. 1a and Supplementary 1). Pathway Analysis of upregulated genes showed AGE-RAGE and p5**3**  Supplementary Information 3
Genes (25): ACTB ALPK3 API5 ART4 ATXN10 BCAP29 BOC CCN1 CDC23 FBXO34 MAP3K14 MORF4L1 NAGS NFAT5 NPTXR OTUD7B PC PHF14 PPP1R12B PTBP1 SLC5A11 SP1 SVBP TRIM35 ZNF436

Column: 41598_2023_30892_MOESM3_ESM.xlsx-GSE44770-Unnamed_171
Caption: infection (Fig. 1a and Supplementary 1). Pathway Analysis of upregulated genes showed AGE-RAGE and p5**3**  Supplementary Information 3
Genes (25): ALK BDNF CBFB CNOT2 CNTNAP5 CXXC5 DUSP12 EIF3K EPC2 FOXN2 ILF3 KPNB1 LRCH4 MDM2 NSMAF NUDT3 PIK3AP1 PTPN6 RECK ROCK2 SEC14L2 SH3RF1 SNRPD1 TRIB3 UGT2A3

Column: 41598_2023_30892_MOESM3_ESM.xlsx-GSE44770-Unnamed_172
Caption: infection (Fig. 1a and Supplementary 1). Pathway Analysis of upregulated genes showed AGE-RAGE and p5**3**  Supplementary Information 3
Genes (25): ACP6 ALPL BCAR3 CCNL2 CPNE1 EIF4A2 GLO1 HERC1 HSD17B11 HTR1A ITGB8 KCNK2 LRRC59 LTV1 MDM4 MYD88 NDUFB3 PRKAA1 PTMS RAB11FIP1 RPL7A SLC25A32 TNFRSF10D TXLNA ZNF710

Column: 41598_2023_30892_MOESM3_ESM.xlsx-GSE44770-Unnamed_173
Caption: infection (Fig. 1a and Supplementary 1). Pathway Analysis of upregulated genes showed AGE-RAGE and p5**3**  Supplementary Information 3
Genes (26): CALCA CEP43 CNTNAP2 CPNE5 DLX2 DMTF1 DYRK3 EPHB2 KCNK3 MAZ NOB1 NTN1 PEG10 PPP3CA RFXANK RMND1 ROCK2 SEC14L1 SEMA3F STK25 SUMO3 TMEM41B TRIB1 TRIM26 TRIM37 UPP1

Column: 41598_2023_30892_MOESM3_ESM.xlsx-GSE44770-Unnamed_174
Caption: infection (Fig. 1a and Supplementary 1). Pathway Analysis of upregulated genes showed AGE-RAGE and p5**3**  Supplementary Information 3
Genes (26): ACTB ACTR1A ARL2 ARPC3 CCDC102A CCNL1 DEGS1 DNM1L EIF3F HLTF KCNK4 KCNK9 KY LRRK1 MORF4L2 NCK2 NDUFB3 RAB20 RTN1 SIN3A SLC12A6 SLC12A7 SLC25A28 TNFAIP8 TRIB2 TXNDC9

Column: 41598_2023_30892_MOESM3_ESM.xlsx-GSE44770-Unnamed_175
Caption: infection (Fig. 1a and Supplementary 1). Pathway Analysis of upregulated genes showed AGE-RAGE and p5**3**  Supplementary Information 3
Genes (25): ACAD10 ACAT2 ACTB BNC2 CCNL1 EPAS1 HIVEP1 IGF2BP2 ITGB2 MYD88 PEF1 PGM1 PHACTR1 PPM1H PPP3CB QKI RCBTB1 SLC25A33 SLC9A8 TBC1D22B TBXAS1 THRB THSD7B TNPO2 ZNRF4

Column: 41598_2023_30892_MOESM3_ESM.xlsx-GSE44770-Unnamed_176
Caption: infection (Fig. 1a and Supplementary 1). Pathway Analysis of upregulated genes showed AGE-RAGE and p5**3**  Supplementary Information 3
Genes (26): AAK1 ACVR1 BNC2 CPNE7 CREM CUL1 E2F6 EIF5B HMG20A LRP2 NKX3-1 NUDT3 PCM1 PHF21A PIK3CD POLR2H PTPRD SCHIP1 SLC25A36 SMARCC1 SNX1 TMPO TSPAN5 TXNDC17 ZNF438 ZNF652

Column: 41598_2023_30892_MOESM3_ESM.xlsx-GSE44770-Unnamed_177
Caption: infection (Fig. 1a and Supplementary 1). Pathway Analysis of upregulated genes showed AGE-RAGE and p5**3**  Supplementary Information 3
Genes (26): ACTR2 ANKRD40 ARL15 CHD9 DIDO1 EIF3A FHL2 HERC4 HSP90AA1 ICAM1 IKZF1 IRAG2 KCNN4 LRIT2 MIF POLR2J PPM1D RRAS SH2B1 SPATA2 ST6GAL1 TOR1AIP2 UIMC1 UPP1 UQCRH ZNF652

Column: 41598_2023_30892_MOESM3_ESM.xlsx-GSE44770-Unnamed_178
Caption: infection (Fig. 1a and Supplementary 1). Pathway Analysis of upregulated genes showed AGE-RAGE and p5**3**  Supplementary Information 3
Genes (26): ACADVL BCAS3 BCL2L13 CIZ1 DHX40 FEM1B FHL2 IKZF3 ITGAL LGALS3 LRP8 NFE2L1 NID1 NKX3-2 PCK2 PHIP PTPN21 RAC1 RCBTB2 RFESD RSAD2 THADA TMEM18 WIPI2 ZFP3 ZNF704

Column: 41598_2023_30892_MOESM3_ESM.xlsx-GSE44770-Unnamed_179
Caption: infection (Fig. 1a and Supplementary 1). Pathway Analysis of upregulated genes showed AGE-RAGE and p5**3**  Supplementary Information 3
Genes (26): ADIPOR2 ALG5 ANAPC5 ARL15 DYRK2 ETFA GPR84 HHEX HLTF KCTD10 LGALS1 NFE2L2 NHERF1 PBRM1 PCDH8 PEG10 PLEKHG3 PPP1R12A RANGAP1 RASSF1 RNF24 RTBDN THUMPD2 TRIAP1 ZNF654 ZNRF3

Column: 41598_2023_30892_MOESM3_ESM.xlsx-GSE44770-Unnamed_180
Caption: infection (Fig. 1a and Supplementary 1). Pathway Analysis of upregulated genes showed AGE-RAGE and p5**3**  Supplementary Information 3
Genes (26): ANAPC1 ANK1 ATRX CCDC57 CCL8 CCN1 CHD2 CIRBP CNN3 EAF1 FOXO3 HSP90AA1 KCNN2 KDR MCFD2 PCYT1A PPAT PRKCSH RAD23B SCRT2 SNAP25 SPR TBX3 THUMPD3 TP53 TRIM28

Column: 41598_2023_30892_MOESM3_ESM.xlsx-GSE44770-Unnamed_181
Caption: infection (Fig. 1a and Supplementary 1). Pathway Analysis of upregulated genes showed AGE-RAGE and p5**3**  Supplementary Information 3
Genes (25): AFF3 CNTNAP2 DENND2B DST EXO1 FBXO4 FLT1 GCDH IFNAR1 MFSD11 MGA NTNG1 PINX1 PTP4A1 SMARCA5 SNN SOCS3 SPATA16 SYK TAGAP TNFSF11 TP53INP1 TRIM25 TXNDC12 VPS26C

Column: 41598_2023_30892_MOESM3_ESM.xlsx-GSE44770-Unnamed_182
Caption: infection (Fig. 1a and Supplementary 1). Pathway Analysis of upregulated genes showed AGE-RAGE and p5**3**  Supplementary Information 3
Genes (26): ADAR ALAD CCNL1 CERKL CKAP2L CPNE1 CPNE2 CRISPLD2 DDHD2 EGR3 G3BP1 HYDIN LRRC58 MICAL2 MRPS24 NRG2 PIWIL1 POMT1 PPM1A RCBTB1 SH3BP5 STK38 TAGLN2 TRIM36 UBB ZNF646

Column: 41598_2023_30892_MOESM3_ESM.xlsx-GSE44770-Unnamed_183
Caption: infection (Fig. 1a and Supplementary 1). Pathway Analysis of upregulated genes showed AGE-RAGE and p5**3**  Supplementary Information 3
Genes (26): ARL4C BST2 CCAR1 CHD1 CIITA DNMT1 DVL2 FBXO3 FOXJ2 FYN ITGA1 ITGAV ITGB2 KCNK10 LASP1 LRRN2 NCK2 PMVK PTPN6 SFRP5 SLC12A7 SLTM STK38 TFDP1 TMEM87B TRIB1

Column: 41598_2023_30892_MOESM3_ESM.xlsx-GSE44770-Unnamed_184
Caption: infection (Fig. 1a and Supplementary 1). Pathway Analysis of upregulated genes showed AGE-RAGE and p5**3**  Supplementary Information 3
Genes (26): AFF1 ANKRD10 BSDC1 CPNE2 GRB2 IGF2BP2 IMMT KCNK9 KCNQ2 L3MBTL2 LIMCH1 ME3 NECTIN2 OGFOD2 PTEN PTGR3 RAB5B SLC12A8 SLCO1C1 SNAP29 SPR SYF2 TMEM87B TNFRSF19 UBC ZNF426

Column: 41598_2023_30892_MOESM3_ESM.xlsx-GSE44770-Unnamed_185
Caption: infection (Fig. 1a and Supplementary 1). Pathway Analysis of upregulated genes showed AGE-RAGE and p5**3**  Supplementary Information 3
Genes (26): ACTR3 ARHGEF1 ARL15 ARRB1 ATXN7L1 BMF CALM2 CBFB CFLAR E2F6 EDIL3 EXT1 HK1 KCNK13 ONECUT2 PAXIP1 PSD2 PTPN2 RIN3 SDC4 SKIL SLC25A15 SLC38A2 TENT2 TRIM25 ZNF639

Column: 41598_2023_30892_MOESM3_ESM.xlsx-GSE44770-Unnamed_186
Caption: infection (Fig. 1a and Supplementary 1). Pathway Analysis of upregulated genes showed AGE-RAGE and p5**3**  Supplementary Information 3
Genes (25): ACTN1 ACTR2 ALAD ARL3 ATP6V1E1 ATXN7L2 DDR1 DYSF EPHA2 FBXL14 ID1 KCNJ2 KCNK15 LBR MDN1 NADK NEK9 NRG3 PIK3CB POLR1A PTMA SGCB SLC25A36 TRAF7 ZBTB1

Column: 41598_2023_30892_MOESM3_ESM.xlsx-GSE44770-Unnamed_187
Caption: infection (Fig. 1a and Supplementary 1). Pathway Analysis of upregulated genes showed AGE-RAGE and p5**3**  Supplementary Information 3
Genes (26): ATP5PO BRPF1 CAB39 COMMD10 CTNNBL1 DBF4 DSE ECH1 EIF2B4 EIF4A2 GLO1 HHEX INTS9 ITGAL KCNQ1 KIF14 KLF7 MYO3B PIK3R1 POLR1B PRRX1 PTEN SLC12A7 STRA6 TAS2R41 TBC1D22B

Column: 41598_2023_30892_MOESM3_ESM.xlsx-GSE44770-Unnamed_188
Caption: infection (Fig. 1a and Supplementary 1). Pathway Analysis of upregulated genes showed AGE-RAGE and p5**3**  Supplementary Information 3
Genes (26): ACTR3 ADGRB3 ATP5MG ATP6V1G1 BMP2K CD24 FBXO9 GOT1 GPR85 GSPT1 ICA1 KCNQ3 KLF6 MIF MOAP1 NRGN PCCB PCDH9 PIK3CB PIK3R1 RPL37A SGCD SHLD2 SLC23A2 TNFRSF1A WNT4

Column: 41598_2023_30892_MOESM3_ESM.xlsx-GSE44770-Unnamed_189
Caption: infection (Fig. 1a and Supplementary 1). Pathway Analysis of upregulated genes showed AGE-RAGE and p5**3**  Supplementary Information 3
Genes (26): ACTN1 AK3 ART4 BCAS3 BRIP1 ELFN2 IMP4 LCP1 LDLRAD3 MRPS34 NECAP1 NRP2 ODF2 PCDH7 PCSK6 PGPEP1 PLPP1 POLR1D RASGEF1B RIN3 SFRP1 SLC25A16 SPN TRAPPC4 UBE2H ZBTB2

Column: 41598_2023_30892_MOESM3_ESM.xlsx-GSE44770-Unnamed_190
Caption: infection (Fig. 1a and Supplementary 1). Pathway Analysis of upregulated genes showed AGE-RAGE and p5**3**  Supplementary Information 3
Genes (26): ALAD AP2A2 ATP7B BAIAP2L1 BCAT1 COMMD9 CREBL2 EMX2 GRIK3 HPS5 KCNQ5 MFSD11 MRPS30 MYBL1 MYO7A NEK6 PC PGS1 SEC14L2 SLC25A11 ST6GALNAC3 STYK1 SYF2 TAGLN2 UPP2 ZFHX3

Column: 41598_2023_30892_MOESM3_ESM.xlsx-GSE44770-Unnamed_191
Caption: infection (Fig. 1a and Supplementary 1). Pathway Analysis of upregulated genes showed AGE-RAGE and p5**3**  Supplementary Information 3
Genes (25): ATP5F1B BCORL1 BRCA1 DHX40 GNAI2 GRID2 ITGA9 KIAA1549 NDC80 NDUFB5 NEO1 NOS1 POU2F1 PPP1R13L PTPRF SEC14L1 SLC25A19 SOAT1 ST6GALNAC5 TMEM120A TP53 TPD52L1 TRIM28 UBR2 XTBD1

Column: 41598_2023_30892_MOESM3_ESM.xlsx-GSE44770-Unnamed_192
Caption: infection (Fig. 1a and Supplementary 1). Pathway Analysis of upregulated genes showed AGE-RAGE and p5**3**  Supplementary Information 3
Genes (26): ARV1 CDC37 CFDP1 CNTNAP5 DOLPP1 ELOA ENC1 ERC1 FBXO38 HIVEP1 HLTF ITGA4 LCP2 MYO16 NFKB2 NKX3-1 NRF1 PCBP1 PPP1R13L PPP1R15B RASSF3 RBPMS RPL36A TAGAP TMEM63C TRIB2

Column: 41598_2023_30892_MOESM3_ESM.xlsx-GSE44770-Unnamed_193
Caption: infection (Fig. 1a and Supplementary 1). Pathway Analysis of upregulated genes showed AGE-RAGE and p5**3**  Supplementary Information 3
Genes (26): ASNS CEP350 DNAJA3 ERC2 FLYWCH1 FOXD2 FOXRED1 HMG20A HS3ST3B1 KSR1 LCP1 MICAL1 NRN1 PC PCNX1 PEG10 PHF21A PPA1 PRPS1 RAC2 SLC25A13 TFCP2 TSPAN3 TSPAN5 YWHAH ZBTB5

Column: 41598_2023_30892_MOESM3_ESM.xlsx-GSE44770-Unnamed_194
Caption: infection (Fig. 1a and Supplementary 1). Pathway Analysis of upregulated genes showed AGE-RAGE and p5**3**  Supplementary Information 3
Genes (26): ACAT1 ACP3 ARHGEF12 BABAM2 DSN1 DST EDIL3 EPAS1 EPS15 FOXN2 HPS1 IDS ITGB7 KCNN3 MGAT4B N4BP2 PCBP2 PCYT1B RPE SEC22C SH3BP5L SRM SUB1 TRIB1 TRIM25 TRIM62

Column: 41598_2023_30892_MOESM3_ESM.xlsx-GSE44770-Unnamed_195
Caption: infection (Fig. 1a and Supplementary 1). Pathway Analysis of upregulated genes showed AGE-RAGE and p5**3**  Supplementary Information 3
Genes (26): BIRC3 CD34 CNOT9 CRADD DENND2B DNAJB6 EPC1 FAM76A FOXD1 HIVEP2 HPS4 KCNN4 KCTD18 NEO1 PGLS PPM1L RBM15 RELT RRAD SEC14L1 SLC9A1 SMAD5 SON SVOP VPS13C ZBTB44

Column: 41598_2023_30892_MOESM3_ESM.xlsx-GSE44770-Unnamed_196
Caption: infection (Fig. 1a and Supplementary 1). Pathway Analysis of upregulated genes showed AGE-RAGE and p5**3**  Supplementary Information 3
Genes (25): APAF1 CCDC82 CRADD FAM53B FBXO42 FEM1C HSD17B11 HSD17B13 LAP3 MAP3K3 MME NDUFB9 NKX3-2 NRG1 NTNG1 PHKB PLEKHG2 PPIL4 RANBP17 RCE1 REEP1 SPTAN1 SYT10 UPP1 UQCRQ

Column: 41598_2023_30892_MOESM3_ESM.xlsx-GSE44770-Unnamed_197
Caption: infection (Fig. 1a and Supplementary 1). Pathway Analysis of upregulated genes showed AGE-RAGE and p5**3**  Supplementary Information 3
Genes (26): BPHL CTNNBL1 E2F3 EGR2 EIF1B EPC2 GGPS1 GIT2 IL10 KCTD15 MICAL3 MRPS23 N4BP2 NECTIN2 NFKBIA NRG3 PGM1 POLA1 PPM1K RAP1B ROCK2 SP1 ST7 SYNJ2 TSPAN9 VPS13C

Column: 41598_2023_30892_MOESM3_ESM.xlsx-GSE44770-Unnamed_198
Caption: infection (Fig. 1a and Supplementary 1). Pathway Analysis of upregulated genes showed AGE-RAGE and p5**3**  Supplementary Information 3
Genes (26): ACTR3 ADORA2B ALDH6A1 ATP5F1E BSDC1 CACYBP CLEC2D DHX9 DYNLT1 EGR3 FOXN2 HNRNPA1 KIF21A MLLT3 MMP2 MON2 NDUFB5 NTN1 PXT1 REEP3 SLC25A30 TRIM62 TUBGCP6 VPS26C ZBED4 ZHX2

Column: 41598_2023_30892_MOESM3_ESM.xlsx-GSE44770-Unnamed_199
Caption: infection (Fig. 1a and Supplementary 1). Pathway Analysis of upregulated genes showed AGE-RAGE and p5**3**  Supplementary Information 3
Genes (26): ACO2 APAF1 BPNT2 CNOT6 CPD EGR4 EIF3H FOXL1 KCNK3 MAP3K1 MICAL2 MMEL1 NTN1 POLA2 PPIL1 PPP1R12A PTGFRN RAB20 RNASET2 SLC32A1 SNX5 SRF STIP1 TMEM63A ZBTB1 ZNF704

Column: 41598_2023_30892_MOESM3_ESM.xlsx-GSE44770-Unnamed_200
Caption: infection (Fig. 1a and Supplementary 1). Pathway Analysis of upregulated genes showed AGE-RAGE and p5**3**  Supplementary Information 3
Genes (26): CD247 CFAP263 COL9A1 COPS6 DNMT3A EGR1 EIF3A ENAH EPHB4 FAM78B GLRX2 HACD1 HACL1 HM13 ITGA4 ITGA6 MMAA NIT1 OSGEP PCBP1 RBBP5 SP3 VEGFA VPS13A WNK1 ZBTB1

Column: 41598_2023_30892_MOESM3_ESM.xlsx-GSE44770-Unnamed_201
Caption: infection (Fig. 1a and Supplementary 1). Pathway Analysis of upregulated genes showed AGE-RAGE and p5**3**  Supplementary Information 3
Genes (26): APOE BCAR3 BCAT1 CCNYL1 CDKN2AIP EGR2 FAM78A IQCH KRR1 NCOA4 NR5A2 PAF1 PEG3 PLAUR PRCP RANBP10 RBBP7 SCN1A SEC24D SLC25A26 SLC38A2 SPG21 SYNJ1 VPS37B ZBTB2 ZNF410

Column: 41598_2023_30892_MOESM3_ESM.xlsx-GSE44770-Unnamed_202
Caption: infection (Fig. 1a and Supplementary 1). Pathway Analysis of upregulated genes showed AGE-RAGE and p5**3**  Supplementary Information 3
Genes (24): ACTN1 ACTR8 AGGF1 ALDH8A1 CNNM1 ICA1 ID3 IGF2 IGF2BP2 IL16 ITGA1 ITGB1 KIT MBTD1 MGA NFE2L1 PTP4A1 RAD23B RHEB SKIL ST6GALNAC3 TSPAN32 WDSUB1 XBP1

Column: 41598_2023_30892_MOESM3_ESM.xlsx-GSE44770-Unnamed_203
Caption: infection (Fig. 1a and Supplementary 1). Pathway Analysis of upregulated genes showed AGE-RAGE and p5**3**  Supplementary Information 3
Genes (26): ACTN4 ARL4C CD164 CDC42 CNOT3 COMMD8 CRADD DYRK3 FOXF1 HNRNPA1 IGSF9B MMP9 PNPLA2 PREP PTMA PTPRJ SEC22B SLC25A1 SLITRK1 SMARCA2 SREBF2 SYNGR2 TGFBR3 TXNL1 VPS37C ZMYND8

Column: 41598_2023_30892_MOESM3_ESM.xlsx-GSE44770-Unnamed_204
Caption: infection (Fig. 1a and Supplementary 1). Pathway Analysis of upregulated genes showed AGE-RAGE and p5**3**  Supplementary Information 3
Genes (24): ACTB ANK3 BCL3 CALM2 CNKSR1 COX7C CYP26A1 DDX3X DYNC1I2 EFR3A ETV5 FEM1C GOT2 INTS1 ITGA9 MLXIP OTUD4 QTRT1 RAB11FIP1 RANBP17 RPL23A RRAS SNAP25 TP53INP1

Column: 41598_2023_30892_MOESM3_ESM.xlsx-GSE44770-Unnamed_205
Caption: infection (Fig. 1a and Supplementary 1). Pathway Analysis of upregulated genes showed AGE-RAGE and p5**3**  Supplementary Information 3
Genes (26): ADPGK AP2A2 APOE CHORDC1 COMMD9 CRTC3 DHODH EIF4E ELF2 FAM32A FBXO36 GPAA1 IGF2 IQSEC1 LATS2 MYO5B NRG3 SH3BP5 SHLD2 SLC12A4 SLC25A13 SLC25A3 SPIRE2 TFIP11 THAP2 ZNF608

Column: 41598_2023_30892_MOESM3_ESM.xlsx-GSE44770-Unnamed_206
Caption: infection (Fig. 1a and Supplementary 1). Pathway Analysis of upregulated genes showed AGE-RAGE and p5**3**  Supplementary Information 3
Genes (26): AP4E1 B4GALNT4 FBXL7 FBXL8 FBXO30 FCGR1A HSP90AB1 KCNJ2 LRTM1 MDM2 PCCA PCDH8 PRUNE1 PTPRF RASSF2 RCC2 SFRP1 SH2D4B SLC25A39 SLC43A1 SNRPD3 SNX2 STK40 TFDP1 VPS37B ZNF638

Column: 41598_2023_30892_MOESM3_ESM.xlsx-GSE44770-Unnamed_207
Caption: infection (Fig. 1a and Supplementary 1). Pathway Analysis of upregulated genes showed AGE-RAGE and p5**3**  Supplementary Information 3
Genes (26): AKAP8L ANLN ARL4C ARV1 CAB39 CCDC91 CRIP2 DHX35 DOCK8 EPHB3 KCNJ6 KLF5 MYO3B NF1 NRP1 OSGIN2 OTUD7B PPM1H PTPN1 QKI RASA4 SOAT1 ST6GALNAC3 STAT5B TPRKB ZFAND5

Column: 41598_2023_30892_MOESM3_ESM.xlsx-GSE44770-Unnamed_208
Caption: infection (Fig. 1a and Supplementary 1). Pathway Analysis of upregulated genes showed AGE-RAGE and p5**3**  Supplementary Information 3
Genes (25): ADORA2B ARTN ASXL2 BAIAP2 CRIP1 EGR1 EXT1 FBXO4 HERPUD1 INPPL1 JAKMIP1 NDUFA7 NRP2 NTRK3 P4HA1 PDE3B PTEN RAC2 RXRA SEC22B SEC63 SLPI TRAF5 TUBGCP4 XRRA1

Column: 41598_2023_30892_MOESM3_ESM.xlsx-GSE44770-Unnamed_209
Caption: infection (Fig. 1a and Supplementary 1). Pathway Analysis of upregulated genes showed AGE-RAGE and p5**3**  Supplementary Information 3
Genes (25): ACTR1B BBS9 CABLES1 CALM3 CALU CAMK2N1 CIZ1 CNOT9 DNAJB2 ELFN2 ERBIN GIN1 GRIK3 JMJD4 LAP3 MAP3K14 NOS1AP PCBP1 PPP1R9A RXRA ST6GALNAC5 TBX3 UBE3A UQCRQ YES1

Column: 41598_2023_30892_MOESM3_ESM.xlsx-GSE44770-Unnamed_210
Caption: infection (Fig. 1a and Supplementary 1). Pathway Analysis of upregulated genes showed AGE-RAGE and p5**3**  Supplementary Information 3
Genes (26): AHDC1 ARPC3 ASXL1 ATG4A BICD2 CALM3 CCN1 CD59 CNTNAP1 CPT1A EIF3E ENOX2 ETS2 FBXL3 GOLPH3L GRIK1 MBOAT2 MGA NDEL1 NEU1 NUMB OSGIN1 SERTAD2 SPTAN1 TMBIM4 ZNF710

Column: 41598_2023_30892_MOESM3_ESM.xlsx-GSE44770-Unnamed_211
Caption: infection (Fig. 1a and Supplementary 1). Pathway Analysis of upregulated genes showed AGE-RAGE and p5**3**  Supplementary Information 3
Genes (26): ACSL1 ACTG1 ANK3 CALR CLRN3 CNTNAP4 COX8A GPC4 GRB2 GRIK2 HIVEP1 HK2 HSP90AB1 ITGA5 KLF5 MAP3K2 MRPL4 NDEL1 NTAN1 RUBCN SLC25A36 SNURF SP1 STOX2 SYT14 TP53

Column: 41598_2023_30892_MOESM3_ESM.xlsx-GSE44770-Unnamed_212
Caption: infection (Fig. 1a and Supplementary 1). Pathway Analysis of upregulated genes showed AGE-RAGE and p5**3**  Supplementary Information 3
Genes (26): ABLIM1 ASPNAT CALM1 CEP164 DHX40 DYM EIF3M ENTPD6 FLCN IGF1R KLF9 LCP2 LRP1 MC4R MRPL2 MSX1 MYO16 NRP2 PDCL3 SCN4B SLC32A1 SMARCA4 SP3 TCERG1 TRIB2 VKORC1

Column: 41598_2023_30892_MOESM3_ESM.xlsx-GSE44770-Unnamed_213
Caption: infection (Fig. 1a and Supplementary 1). Pathway Analysis of upregulated genes showed AGE-RAGE and p5**3**  Supplementary Information 3
Genes (26): ARL6IP1 CYP39A1 DPY19L3 ECH1 EIF3K EXO1 EXT1 GNPTAB GPC6 ITGA5 KCNT1 LRTM2 NCOA4 NECTIN3 PPP1R10 PTEN RAB1A RCOR3 SLC25A5 SNX8 SPRED1 STARD3NL TBX3 TMEM18 TMEM63A ZNRF3

Column: 41598_2023_30892_MOESM3_ESM.xlsx-GSE44770-Unnamed_214
Caption: infection (Fig. 1a and Supplementary 1). Pathway Analysis of upregulated genes showed AGE-RAGE and p5**3**  Supplementary Information 3
Genes (25): ATP6V1C1 BCAS3 BCAT2 BTC CWF19L2 DSE EIF4G1 FAM3C GAB1 HDGF LCP1 MC1R MRPS23 NDUFB3 NLGN1 NRARP PAK1IP1 PPP3CC RCOR2 SLC25A21 SLC25A36 SYT11 TBX2 THUMPD3 ZNF585A

Column: 41598_2023_30892_MOESM3_ESM.xlsx-GSE44770-Unnamed_215
Caption: infection (Fig. 1a and Supplementary 1). Pathway Analysis of upregulated genes showed AGE-RAGE and p5**3**  Supplementary Information 3
Genes (26): CACYBP CAMK2D COG2 CTSA EIF3J HERPUD2 HMG20A ICA1 IL6R KIT LNPK MYO1D PEG3 PLEKHA1 PTK7 PTPN1 PWP1 RALB SEC22C SFRP2 SLC25A3 SLC5A11 TCIRG1 TNRC6B ZBTB1 ZHX2

Column: 41598_2023_30892_MOESM3_ESM.xlsx-GSE44770-Unnamed_216
Caption: infection (Fig. 1a and Supplementary 1). Pathway Analysis of upregulated genes showed AGE-RAGE and p5**3**  Supplementary Information 3
Genes (26): ACTN4 ANGPT1 ANLN CXXC5 DHX32 EIF4A2 FOXK1 GAD1 HHEX HSP90AB1 KIT MYO1E NUBP1 OTUD5 PCID2 PITPNM2 POLG PTPN6 PTPRJ RAB22A RGS14 SDC1 SLC32A1 SMARCD3 SOAT1 VPS37A

Column: 41598_2023_30892_MOESM3_ESM.xlsx-GSE44770-Unnamed_217
Caption: infection (Fig. 1a and Supplementary 1). Pathway Analysis of upregulated genes showed AGE-RAGE and p5**3**  Supplementary Information 3
Genes (26): ALDH6A1 CCM2 EEF1E1 ELP1 FBXL2 GAB1 ICAM1 IFITM1 IRX3 LAMA2 LRP8 MRPL1 NARF NELL1 PLEKHG3 PPM1D PPP3CA RNF13 RUNX2 SEMA3B SFI1 SLPI TSPAN9 TTC7B VEGFC VPS37B

Column: 41598_2023_30892_MOESM3_ESM.xlsx-GSE44770-Unnamed_218
Caption: infection (Fig. 1a and Supplementary 1). Pathway Analysis of upregulated genes showed AGE-RAGE and p5**3**  Supplementary Information 3
Genes (26): ABCC5 ADAM10 AHCY AKAP12 ARFGAP1 BABAM2 CALR CXXC5 EI24 FBXL2 FCGR2B GAB2 GAD2 IFITM2 KCNIP4 MAP1LC3B NLRC5 NR3C1 RMND1 RRAGA SCRN3 SLC43A3 SUB1 TIAL1 TSPAN32 ZNF704

Column: 41598_2023_30892_MOESM3_ESM.xlsx-GSE44770-Unnamed_219
Caption: infection (Fig. 1a and Supplementary 1). Pathway Analysis of upregulated genes showed AGE-RAGE and p5**3**  Supplementary Information 3
Genes (25): ARV1 CRIP1 DENND2B EHBP1 FBXL17 IGF1R INTS6 LRRK1 MAP1LC3B OR2H2 PCNA PER2 POR PPM1D PPM1E PRCP RNPEP SEC24C SLC25A16 SLC2A4RG SPARC STK38L TRIB1 TTC7A ZHX1

Column: 41598_2023_30892_MOESM3_ESM.xlsx-GSE44770-Unnamed_220
Caption: infection (Fig. 1a and Supplementary 1). Pathway Analysis of upregulated genes showed AGE-RAGE and p5**3**  Supplementary Information 3
Genes (26): ADAM15 ARV1 AXIN2 CALR CCDC80 CCND3 CEP164 ENC1 FYB1 HERPUD2 HIVEP2 KITLG KLF3 MIS12 OC90 PDHB PPM1A PTPN2 RPS14 SAMM50 SPATA19 SRM ST7 SYN2 TIAL1 ZNF768

Column: 41598_2023_30892_MOESM3_ESM.xlsx-GSE44770-Unnamed_221
Caption: infection (Fig. 1a and Supplementary 1). Pathway Analysis of upregulated genes showed AGE-RAGE and p5**3**  Supplementary Information 3
Genes (26): AP4E1 BBS9 C1D CBL CES1 CNKSR2 CYP3A7 DECR2 EIF3A EIF3H MGAT4C MRPS31 MYRIP NEDD4 NXT2 RGL2 RGS3 RPS17 RXRA SLC25A26 SOX2 SPTAN1 TBC1D20 ULK2 ZNF646 ZNRF2

Column: 41598_2023_30892_MOESM3_ESM.xlsx-GSE44770-Unnamed_222
Caption: infection (Fig. 1a and Supplementary 1). Pathway Analysis of upregulated genes showed AGE-RAGE and p5**3**  Supplementary Information 3
Genes (24): AARS1 CCRL2 CDC73 CNNM1 HNRNPA2B1 IFI16 L3MBTL3 MAP7D1 MAPK9 MNT N4BP2 PIK3C3 PREB PTP4A1 RASSF3 RELN SDF4 SLC25A32 THBS1 TOX3 TRIM33 WDR7 ZHX2 ZNF608

Column: 41598_2023_30892_MOESM3_ESM.xlsx-GSE44770-Unnamed_223
Caption: infection (Fig. 1a and Supplementary 1). Pathway Analysis of upregulated genes showed AGE-RAGE and p5**3**  Supplementary Information 3
Genes (26): ATXN10 CACHD1 CAPN2 CD58 ERBIN EXOSC9 FJX1 FRAT2 HERPUD2 KIF1B KLF7 MGST1 NAT14 P2RY6 PPP1R12B PRPF40B PSMB10 RAF1 RPS19 SH3BP2 SLITRK1 SUMO1 TMEM63A TRIM34 UPP1 ZBED3

Column: 41598_2023_30892_MOESM3_ESM.xlsx-GSE44770-Unnamed_224
Caption: infection (Fig. 1a and Supplementary 1). Pathway Analysis of upregulated genes showed AGE-RAGE and p5**3**  Supplementary Information 3
Genes (26): AASDHPPT ACADM ATP5PO BAHCC1 BDP1 CACNA1G CCDC126 CCT4 CHEK2 CORT ELAPOR2 GNG7 KCNK1 MAP3K20 MYCBP2 NFASC PGPEP1 PRPF40A PTMS RPL18A SELENBP1 SH3BP5 SIN3A TCEA1 TMEM121B WWTR1
